Source: Rummagene, which extracts columns of genes from supplementary tables. Genes are given as human symbols even where the study used another organism, and not in the table's order.

Genes (1617): A2M, ABAT, ABCA1, ABCA2, ABCA7, ABCB1, ABCB11, ABCC2, ABCC9, ABCD1, ABCG1, ABCG2, ABL1, ACAN, ACE, ACE2, ACHE, ACKR1, ACO2, ACTA1, ACTA2, ACTB, ACTC1, ACTG1, ACTN2, ACTN4, ADA, ADAM10, ADAM12, ADAM17, ADAMTS13, ADAMTS4, ADAR, ADCY10, ADCYAP1, ADD1, ADD3, ADIPOQ, ADM, ADNP, ADORA1, ADORA2A, ADRB1, ADRB2, AFG3L2, AFP, AGER, AGK, AGRN, AGT, AGTR1, AGTR2, AHI1, AHSG, AIF1, AIFM1, AIP, AIRE, AKAP9, AKT1, AKT2, AKT3, ALAD, ALB, ALDH2, ALDH5A1, ALDH7A1, ALDOA, ALK, ALOX5, ALPL, ALS2, ANG, ANK1, ANK2, ANK3, ANKH, ANXA1, ANXA11, AOC3, AP3B1, AP4M1, APAF1, APBA1, APBA2, APBA3, APBB1, APBB2, APC, APEX1, APH1A, APH1B, APLNR, APLP1, APLP2, APOA1, APOA4, APOA5, APOB, APOC1, APOC2, APOC3, APOD, APOE, APOH, APOL1, APP, APPL1, APRT, AQP4, AR, ARG1, ARHGEF10, ARL2BP, ARL3, ARMS2, ARPC1B, ARSA, ARSB, ASCL1, ASPA, ASPM, ASTN2, ASXL1, ATF2, ATF4, ATF6, ATG13, ATG16L1, ATG5, ATG7, ATL1, ATM, ATN1, ATP1A1, ATP1A2, ATP1A3, ATP1B1, ATP2A1, ATP2A2, ATP7A, ATP7B, ATRIP, ATRX, ATXN1, ATXN2, ATXN3, ATXN7, AVP, AXIN1, B2M, B3GALNT2, B9D1, BACE1, BACE2, BAG3, BAX, BBS1, BBS4, BCHE, BCL11A, BCL2, BCL2L1, BCL3, BCL6, BCR, BDNF, BECN1, BEST1, BGLAP, BICC1, BID, BIN1, BLM, BLOC1S3, BLVRB, BMAL2, BMP1, BMP2, BMP4, BMP6, BMPR1A, BMPR1B, BPTF, BRAF, BRIP1, BSG, C19orf12, C1R, C1S, C3, C4A, C5, C5AR1, C9orf72, CA2, CACNA1A, CACNA1C, CACNA1D, CACNA1G, CACNA1H, CACNA1S, CACNB2, CALB1, CALB2, CALCA, CALHM1, CALM1, CALM2, CALM3, CALR, CAMK2A, CAMK2B, CAMK2G, CAPN1, CAPN10, CAPN2, CAPN3, CAPN9, CARD8, CASK, CASP1, CASP2, CASP3, CASP4, CASP6, CASP7, CASP8, CASP9, CASR, CAST, CAT, CAV1, CBL, CBLB, CBS, CCK, CCL2, CCL26, CCL3, CCL4, CCL5, CCN2, CCNA2, CCND1, CCR1, CCR2, CCR3, CCR5, CD14, CD27, CD274, CD2AP, CD33, CD34, CD36, CD4, CD40, CD40LG, CD44, CD46, CD59, CDC25A, CDC42, CDH1, CDH2, CDH23, CDK1, CDK2, CDK4, CDK5, CDK5R1, CDK5R2, CDK6, CDKL5, CDKN1A, CDKN1B, CDKN2A, CDKN3, CEBPB, CEP85L, CETP, CFAP410, CFTR, CH25H, CHAT, CHCHD10, CHGA, CHI3L1, CHIT1, CHM, CHMP2B, CHN1, CHRM1, CHRM2, CHRNA3, CHRNA4, CHRNA7, CHRNB2, CHUK, CIB1, CLASRP, CLCN7, CLN3, CLN5, CLN6, CLN8, CLU, CNGB1, CNP, CNR1, CNR2, CNTF, CNTN2, CNTNAP1, CNTNAP2, COG2, COL11A2, COL17A1, COL18A1, COL1A1, COL4A1, COL6A1, COL6A2, COL7A1, COL9A2, COLGALT1, COMP, COMT, COPA, COQ8A, CORO1A, COX10, COX15, COX5A, COX6A1, CP, CPA6, CPAP, CPLX1, CPT2, CR1, CREB1, CREBBP, CRH, CRHR1, CRP, CRYAB, CS, CSF1, CSF1R, CSF2, CSF3, CSMD1, CSNK1A1, CSNK1D, CSNK1E, CSNK2A1, CSNK2B, CST3, CSTB, CTCF, CTNNA1, CTNNA3, CTNNB1, CTNND2, CTNS, CTSA, CTSB, CTSD, CTSF, CTSK, CTSL, CUBN, CX3CL1, CX3CR1, CXCL1, CXCL10, CXCL12, CXCL8, CXCR2, CXCR3, CXCR4, CYBA, CYBB, CYCS, CYLD, CYP11A1, CYP11B2, CYP17A1, CYP19A1, CYP1A1, CYP1A2, CYP1B1, CYP21A2, CYP27A1, CYP2C19, CYP2D6, CYP2E1, CYP3A4, CYP3A5, CYP46A1, CYP7B1, DAB1, DAG1, DAO, DAOA, DAXX, DBH, DBN1, DBNL, DCC, DCDC2, DCTN1, DCTN4, DCX, DDC, DDIT3, DDOST, DEPDC5, DHCR24, DHFR, DHX9, DIABLO, DIAPH1, DISC1, DKK1, DKK3, DLD, DLG1, DLG2, DLG4, DLST, DMD, DMPK, DNAH8, DNAJB11, DNAJB2, DNAJB6, DNAJC5, DNAJC6, DNASE1, DNM1, DNM1L, DNM2, DNMBP, DNMT1, DNMT3A, DNMT3B, DNTT, DOCK3, DPP4, DPP6, DPYD, DPYSL2, DPYSL5, DRD1, DRD2, DRD3, DRD4, DSCAM, DSP, DST, DTNBP1, DVL1, DYNC1H1, DYRK1A, DYSF, DZIP1L, E2F1, ECE1, EDN1, EDN3, EDNRA, EDNRB, EEF2, EGF, EGFR, EGR1, EGR2, EHMT1, EIF2AK2, EIF2AK3, EIF2AK4, EIF2B1, EIF2B2, EIF2B4, EIF2B5, EIF2S1, EIF4E, ELN, EMD, ENG, ENO1, ENO2, ENO3, EP300, EPCAM, EPHA1, EPHA4, EPHB4, EPHX1, EPHX2, EPM2A, EPO, EPOR, ERBB2, ERBB3, ERBB4, ERCC1, ERCC2, ERCC4, ERLIN2, ERN1, ESR1, ESR2, EXOC3L2, EXOSC3, EZH2, F10, F13A1, F2, F2R, F5, F7, FA2H, FAAH, FABP3, FADD, FAN1, FANCC, FANCD2, FANCI, FARSA, FAS, FASLG, FASTKD2, FBXO7, FCGR2A, FCGR2B, FCGR3A, FCGR3B, FGF1, FGF10, FGF2, FGF20, FGF8, FGF9, FGFR1, FGFR2, FGFR3, FIG4, FKBP1A, FKBP5, FKTN, FLCN, FLNA, FLNB, FLNC, FLOT1, FLRT1, FMNL2, FMR1, FOLH1, FOS, FOXG1, FOXO1, FOXO3, FOXP2, FPR1, FPR2, FRMD4A, FTH1, FTL, FTO, FUCA1, FURIN, FUS, FXN, FYN, FZD4, FZD6, G6PC1, G6PD, GAB2, GABBR1, GABRA1, GABRG2, GAD1, GAD2, GAL, GALNS, GALR1, GALR2, GALR3, GAMT, GANAB, GAP43, GAPDH, GARS1, GATA1, GATA2, GATD3, GBA1, GBA2, GBE1, GBF1, GC, GCDH, GCG, GCK, GDAP1, GDF15, GDF2, GDNF, GFAP, GFRA1, GGT1, GH1, GHR, GHRL, GHSR, GIGYF2, GJA1, GJA5, GJB1, GLB1, GLE1, GLIS2, GLO1, GLP1R, GLRA1, GLRX, GLS, GLUD1, GLUL, GM2A, GMPPB, GNAI2, GNAO1, GNAQ, GNAS, GNAT2, GNB3, GNE, GNRH1, GOLGA2, GP1BA, GPHN, GPR37, GPT, GPX1, GPX2, GPX3, GRB2, GRIA1, GRIA2, GRIA3, GRIK2, GRIN1, GRIN2A, GRIN2B, GRIN2C, GRK2, GRM1, GRM2, GRM3, GRM5, GRM6, GRM7, GRN, GSK3A, GSK3B, GSN, GSR, GSTM3, GSTO1, GSTO2, GSTP1, GUSB, GZMB, HADHA, HAMP, HAVCR2, HAX1, HBA1, HBB, HCN1, HCRT, HDAC1, HDAC2, HDAC4, HDAC6, HDAC9, HEXB, HFE, HGF, HIF1A, HINT1, HIP1, HK1, HLA-A, HLA-B, HLA-C, HLA-DPA1, HLA-DPB1, HLA-DQA1, HLA-DQB1, HLA-DRB1, HLA-DRB5, HM13, HMGB1, HMGCR, HMOX1, HMOX2, HNF4A, HNRNPA1, HNRNPA2B1, HP, HPRT1, HPS6, HRAS, HRH1, HRH3, HSD11B1, HSD17B10, HSF1, HSP90AA1, HSPA1A, HSPA1B, HSPA4, HSPA5, HSPA8, HSPA9, HSPB1, HSPB2, HSPD1, HSPG2, HTR1A, HTR1B, HTR2A, HTR2C, HTR3A, HTR6, HTRA1, HTRA2, HTT, IAH1, IAPP, ICAM1, ICAM5, IDE, IDO1, IDUA, IFNA1, IFNAR2, IFNG, IFNGR1, IFNGR2, IFT38, IGF1, IGF1R, IGF2, IGF2R, IKBKB, IKZF1, IL10, IL10RB, IL11, IL12A, IL12B, IL13, IL15, IL16, IL17A, IL18, IL18R1, IL1A, IL1B, IL1R1, IL1R2, IL1RAPL2, IL1RN, IL2, IL21, IL23A, IL2RG, IL3, IL4, IL4R, IL6, IL6R, IL6ST, IL7, IL9, INA, INS, INSR, IRAK1, IREB2, IRF3, IRF8, IRS1, IRS2, ITCH, ITGA2, ITGAL, ITGAM, ITGB1, ITGB3, ITIH4, ITM2B, ITPR1, ITPR3, JAK2, JAK3, JPH3, JPH4, JUN, JUP, KALRN, KARS1, KAT5, KATNB1, KCNA1, KCNH2, KCNIP3, KCNJ10, KCNJ11, KCNJ5, KCNQ1, KCNQ2, KCNT1, KCNV2, KDM4B, KDR, KEAP1, KIF1A, KIF1B, KIF3B, KIF5A, KIF5B, KITLG, KL, KLC1, KLK3, KLK6, KLK8, KMT2A, KNG1, KRAS, KRIT1, KRT1, KRT14, KRT5, L1CAM, LAMA2, LAMB2, LAMP1, LBR, LCK, LCN2, LDB3, LDHA, LDLR, LEP, LEPR, LGALS3, LGI1, LIF, LIFR, LINGO1, LIPA, LITAF, LMNA, LMNB1, LMX1B, LOX, LPL, LPP, LRP1, LRP12, LRP2, LRP4, LRP5, LRP6, LRP8, LRPAP1, LRPPRC, LRRC37A2, LRRC56, LRRK2, LRSAM1, LTF, LYN, MACF1, MAF, MAG, MAGI2, MAN2A1, MAOA, MAOB, MAP1B, MAP2, MAP2K1, MAP2K2, MAP3K5, MAPK1, MAPK10, MAPK14, MAPK3, MAPK8, MAPK8IP1, MAPT, MARCKS, MARK3, MARK4, MATR3, MBP, MCFD2, MCPH1, MDM2, MECOM, MECP2, MED12, MEF2A, MEF2C, MEGF10, MELTF, MET, MFN2, MFSD8, MGST3, MICA, MICB, MICU1, MIF, MITF, MKI67, MKKS, MKS1, MLC1, MLH3, MMAB, MMACHC, MME, MMP1, MMP2, MMP3, MMP7, MMP9, MMUT, MOBP, MOG, MPL, MPO, MSH2, MSH6, MSRA, MST1, MT-ATP8, MT-CO1, MT-CO2, MT-CO3, MT-ND1, MT-ND2, MT-ND3, MT-ND4, MT-ND5, MT3, MTFMT, MTHFD1, MTHFR, MTMR2, MTNR1A, MTOR, MTRFR, MUTYH, MVK, MYBPC3, MYC, MYD88, MYH11, MYH9, MYL2, MYLK, MYO18A, MYO1E, MYO9B, MYOC, MYOT, NAE1, NAGA, NAGLU, NALCN, NARS2, NCAM1, NCAPH2, NCF1, NCF2, NCF4, NCKAP1, NCOR2, NCSTN, NDE1, NDP, NDRG1, NDUFA10, NDUFA6, NDUFS1, NDUFS2, NDUFS3, NDUFS4, NDUFS7, NDUFV2, NECTIN2, NEFH, NEFL, NEFM, NEK8, NEK9, NES, NEU1, NF1, NF2, NFAT5, NFATC1, NFE2L2, NFKB1, NFKB2, NFKBIA, NGF, NGFR, NHLRC1, NLRP1, NLRP3, NMNAT1, NOD1, NOS1, NOS2, NOS3, NOTCH1, NOTCH2, NOTCH2NLA, NOTCH3, NOX1, NOX4, NPC1, NPC2, NPEPPS, NPHS1, NPM1, NPPA, NPPB, NPY, NQO1, NR1H2, NR1H3, NR3C1, NR3C2, NR4A1, NR4A2, NRG1, NRG3, NRGN, NRIP1, NRP1, NRTN, NRXN1, NTF3, NTF4, NTN1, NTRK1, NTRK2, NTRK3, NTS, NUCLEOLIN, NUP160, OAT, ODC1, OGDH, OGG1, OGT, OLIG2, OLR1, OPA1, OPRM1, OPTN, OTC, OTULIN, OTX2, OXT, OXTR, P2RX7, P2RY12, P3H1, PACRG, PADI2, PADI4, PAFAH1B1, PAH, PANK2, PARK7, PARP1, PAWR, PAX5, PAX6, PAXIP1, PCDH11X, PCDH15, PCDH19, PCNA, PCSK1, PCSK1N, PDE4A, PDE4D, PDGFB, PDGFRA, PDGFRB, PDXK, PDYN, PEBP1, PECAM1, PEMT, PEX16, PEX19, PEX2, PEX26, PEX6, PF4, PFN1, PGK1, PGM1, PGR, PHB1, PHF1, PHKG2, PHYH, PI4KA, PICALM, PIGL, PIGQ, PIK3C3, PIK3CA, PIK3CD, PIK3CG, PIK3R1, PIK3R2, PIN1, PINK1, PITX2, PKD1, PKD2L1, PLA2G2A, PLA2G4A, PLA2G6, PLA2G7, PLAT, PLAU, PLAUR, PLCG1, PLD2, PLD3, PLEC, PLG, PLOD1, PLP1, PLTP, PMP22, PNP, POGZ, POLG, POLG2, POLGARF, POLR1C, POLR2F, POLR3B, POMC, POMGNT1, PON1, POU5F1, PPARA, PPARD, PPARG, PPARGC1A, PPIB, PPIF, PPIG, PPP1R1B, PPP2R2B, PPP3CA, PPT1, PRDX1, PREP, PRKACA, PRKACG, PRKCA, PRKCB, PRKCD, PRKCG, PRKCQ, PRKCSH, PRKD1, PRKG1, PRKN, PRL, PRND, PRNP, PRPF31, PRPH, PRPS1, PRSS1, PSAP, PSEN1, PSEN2, PSENEN, PSMA6, PSMA7, PSMB4, PSMB8, PSMB9, PSMC4, PSMD3, PTCH1, PTEN, PTGDS, PTGS1, PTGS2, PTH, PTK2, PTK2B, PTPA, PTPN1, PTPN11, PURA, PVALB, QPCT, RAB39B, RAB3A, RAB5A, RAB7A, RABEP1, RAC1, RAC2, RAD50, RAD51C, RAF1, RAPGEF3, RAPSN, RARA, RASA1, RB1, RBCK1, RBFOX1, RBFOX3, RBP4, RBPJ, RCAN1, RD3, REG1A, RELA, RELB, RELN, REST, RET, RETN, RETREG1, RFC1, RGS4, RGS6, RHO, RHOA, RHOBTB2, RIPK1, RLBP1, RNASEH2C, RORA, RPGR, RPL11, RPL5, RPS19, RPS27A, RPS6KA3, RPS6KB1, RPSA, RTN4, RTN4R, RUNX1, RUVBL1, RXRA, RXYLT1, RYR1, RYR2, RYR3, S100A9, S100B, SAG, SCARB1, SCARB2, SCN11A, SCN1A, SCN1B, SCN2A, SCN4A, SCN5A, SCN8A, SCN9A, SCO2, SCT, SDCCAG8, SDHA, SDHB, SDHC, SDHD, SELP, SEMA3A, SEMA3C, SEMA4D, SEPTIN9, SERAC1, SERPINA1, SERPINA3, SERPINC1, SERPINE1, SERPINE2, SERPING1, SERPINH1, SERPINI1, SETX, SFTPA1, SFTPC, SFTPD, SGK1, SGPL1, SH2B3, SHANK2, SHANK3, SHBG, SHC1, SHOC2, SIGMAR1, SIRT1, SLC11A1, SLC11A2, SLC12A4, SLC12A5, SLC17A5, SLC18A2, SLC18A3, SLC1A1, SLC1A2, SLC1A3, SLC20A2, SLC22A5, SLC25A24, SLC25A4, SLC26A4, SLC29A3, SLC2A1, SLC2A10, SLC2A3, SLC4A1, SLC52A3, SLC5A7, SLC6A1, SLC6A2, SLC6A3, SLC6A4, SLC9A3, SLC9A6, SMAD2, SMAD3, SMAD4, SMAD6, SMAD7, SMARCB1, SMC1A, SMN1, SMN2, SMPD1, SNAP25, SNAP91, SNCA, SNCAIP, SNCB, SNCG, SOCS1, SOCS3, SOD1, SOD2, SORL1, SORT1, SOX10, SOX2, SOX9, SP1, SPARC, SPAST, SPATA22, SPG11, SPG21, SPG7, SPP1, SPTAN1, SPTLC2, SQSTM1, SRC, SREBF1, SRR, SRSF2, SST, ST3GAL4, STAR, STAT1, STAT3, STAT5B, STH, STIM1, STING1, STK11, STMN1, STMN2, STN1, STUB1, STX1A, STX3, STXBP1, SV2A, SYK, SYN1, SYN2, SYNE1, SYNGAP1, SYNJ1, SYNPO, SYP, SYT1, TAB2, TAC1, TAF15, TAP1, TAP2, TARDBP, TBATA, TBC1D24, TBP, TBXAS1, TCAP, TCF3, TCF4, TCF7L2, TCIRG1, TCN2, TCOF1, TCP1, TCTN2, TECPR2, TECTA, TERT, TF, TFAM, TFAP2A, TFCP2, TFEB, TFR2, TFRC, TGFA, TGFB1, TGFB2, TGFBR1, TGFBR2, TGIF1, TGM1, TGM2, TH, THBS1, THBS2, THBS4, TIA1, TIMP2, TIMP3, TJP1, TJP2, TKT, TLR1, TLR2, TLR3, TLR4, TLR6, TLR9, TM2D1, TMEM106B, TMEM230, TNF, TNFAIP3, TNFRSF11A, TNFRSF1A, TNFRSF1B, TNFSF13B, TNFSF15, TNK2, TNNI3, TNNT2, TNXB, TOMM40, TOR1A, TP53, TP63, TP73, TPH1, TPH2, TPI1, TPM1, TPM3, TPP1, TPPP, TRAF2, TRAF3, TRAF6, TRAPPC2, TRAPPC9, TREM1, TREM2, TREX1, TRIM2, TRIP11, TRPC6, TRPM7, TRPV1, TRPV4, TSC1, TSC2, TSPO, TTC21B, TTN, TTR, TUBA1A, TUBA1B, TUBA4A, TUBB, TUBB2A, TUBB2B, TUBB3, TUBB4A, TUBB4B, TUG1, TWNK, TXN, TYK2, TYROBP, UBB, UBC, UBE2L3, UBE3A, UBQLN1, UBQLN2, UBQLN4, UCHL1, UCP2, UGCG, UGT1A1, UNC13A, UNC5C, USP8, VAC14, VAMP2, VAPB, VCAM1, VCAN, VCL, VCP, VDAC1, VDR, VEGFA, VHL, VIM, VIP, VLDLR, VPS13A, VPS13B, VPS13C, VPS13D, VPS26A, VPS35, VSNL1, VWF, WARS1, WASHC5, WDR45, WFS1, WNK1, WNT1, WNT3, WNT3A, WNT5A, WNT7A, WNT7B, WT1, WWC1, WWOX, XBP1, XDH, XIAP, XK, XPNPEP3, XRCC1, YAP1, YARS1, YWHAE, YWHAQ, ZEB1, ZEB2, ZFYVE26, ZMIZ1, ZMPSTE24, ZNF365, ZNF408
Column: 12035_2025_4771_MOESM6_ESM.xlsx-GeneCard_searching_results-Supplementary_table_6_GeneCards_searching_results_Gifts_GeneCards_Inferred_Functionality_Scores_GC_ID_GeneCards_identifiers

Genes (56): ABAT, ABCG2, ACTN4, AKT2, ANXA11, ATG16L1, BSG, CASP7, CCND1, CDH1, CDKN1A, CLN8, CYP1B1, DHCR24, DNMT1, EDN1, FTO, GFAP, GSK3A, HSPD1, HTRA2, IL6ST, ITPR1, LITAF, LMNB1, LRP6, MDM2, MEF2A, MYO18A, NEFH, NEK9, NQO1, NRIP1, NRP1, OLR1, PDXK, PGR, PLEC, PPT1, SEMA3C, SERPINE1, SLC11A2, SLC25A24, SLC2A3, SP1, TFRC, TGIF1, THBS1, TJP1, TP53, TPM3, TRIM2, VCAN, VEGFA, WNK1, ZEB1
Column: 12035_2025_4771_MOESM7_ESM.xlsx-95_miRNA-mRNA_pairs_56_genes-Unnamed_2; 12035_2025_4771_MOESM7_ESM.xlsx-95_miRNA-mRNA_pairs_56_genes-Unnamed_3

Genes (6): AKT2, CCND1, CDH1, CDKN1A, MDM2, TP53
Column: 12035_2025_4771_MOESM8_ESM.xlsx-subnetworks_and_core-cluster-Overlapped_genes_in_the_two_subnetworks_and_the_PPI-core-cluster

Paper: PMC12078360
